Paper: PMC9586691
Gene lists read by software from the paper's tables and supplementary files (Rummagene). Names were converted to human gene symbols, whatever the organism studied; row order is not kept.

Column: KEPI_17_2038418.nxml--Unnamed_3
Caption: to the most significant EWAS results for BP responses to antihypertensive drugs in GENRES (**Table 2**)  The most significant (P < 10−5) EWAS results for blood pressure responses to antihypertensive drugs in GENRES. Ranked by the P valueNearest geneCCL4LEKR1RNF14LHX2SNX30TENM2SFPQMCM9RP11-503N18.1TMEM38BGTF3C4ZEB2RP11-238K6.1RP11-196D18.1ADORA1SLC4A3IL34MEIS3SERPINB6AP001626.1GJC1GCA; KCNH7AGO3ZFP64AC010731.4ITPR3DNAJB6PTPRFXKR4RP11-716H6.1FAM105BFRMD4AGLMPC5orf66SERTAD4COL9A3NFKBIASLC25A27; CYP39A1RALAATL3COMMD3SHISA3TEFARSAPGM2CYP26A1HES7AKNAACBD3SHPRHCARF;WDR12GTPBP4CGGBP1CHFR; GOLGA3STT3BPMPCA;SDCCAG3C16orf86;ENKD1CIAPIN1;COQ9PEX5LLDLRAD3LINC00388STMN3RP11-69C17.2
Genes (47): ACBD3, ADORA1, AGO3, AKNA, ARSA, ATL3, CCL4, CGGBP1, COL9A3, COMMD3, CYP26A1, DNAJB6, FRMD4A, GJC1, GLMP, GTF3C4, GTPBP4, HES7, IL34, ITPR3, LDLRAD3, LEKR1, LHX2, MCM9, MEIS3, NFKBIA, OTULIN, PEX5L, PGM2, PTPRF, RALA, RNF14, SERPINB6, SERTAD4, SFPQ, SHISA3, SHPRH, SLC4A3, SNX30, STMN3, STT3B, TEF, TENM2, TMEM38B, XKR4, ZEB2, ZFP64
